Paper: PMC12064866
Gene lists read by software from the paper's tables and supplementary files (Rummagene). Names were converted to human gene symbols, whatever the organism studied; row order is not kept.

Column: EJI-55-e202551804-s001.pdf-1-Target
Genes (18): CD19, CD200, CD4, CD5, CD93, CSF1R, FCER2, FLT3, FUT4, HAVCR2, ICAM1, ICAM2, ITGA6, KIT, NT5E, PDCD1, SELL, SPN

Column: EJI-55-e202551804-s001.pdf-1-Target_1
Genes (25): CCR2, CD14, CD163, CD207, CD300LG, CD36, CD38, CD48, CD55, CD63, CD68, CD83, CLEC9A, CX3CR1, CXCR4, GABRB3, ITGA2B, KDR, MERTK, MSR1, NRP1, P2RY12, SLC12A5, TFRC, VSIG4

Column: EJI-55-e202551804-s001.pdf-2-IA_IE
Genes (19): CCR6, CD24, CD27, CD274, CD69, CD86, FCGR1A, ICOS, IL2RB, IL7R, ITGAE, MCAM, NCR1, SELP, SLAMF1, TNFRSF18, TNFRSF4, TNFRSF9, VCAM1

Column: EJI-55-e202551804-s001.pdf-2-CD301b
Genes (23): BST2, BTLA, CCR3, CD200R1, CD22, CD226, CD34, CD80, CD9, CLEC12A, CXCR5, DPP4, ENTPD1, ESAM, ITGA1, ITGB1, JAML, KLRK1, SDC1, TIGIT, TLR4, TNFRSF25, XCR1

Column: EJI-55-e202551804-s001.pdf-3-IgG2a_Rat_k
Genes (6): CCR5, CCR7, IRF4, KLRG1, LAG3, THY1

Column: EJI-55-e202551804-s001.pdf-3-DLL1
Genes (7): CD2, ENPP1, FAS, IL4R, LAMP1, PECAM1, TNFRSF14
